Paper: PMC4412825
Source: Rummagene, which extracts columns of genes from supplementary tables. Genes are given as human symbols even where the study used another organism, and not in the table's order.

Column: pone.0125697.s007.docx-0-Unnamed_2
Caption: were pre-treated with BMP7v and assayed for various angiogenic markers via qPCR and ELISA (**S1 Table**)  Summary of fold-change in gene expression upon BMP7v treatment.Quantitative PCR analysis was performed, and data was normalized to the geometric mean of at least three housekeeping genes. ND, not determined. Changes in red denote p<0.05.(DOCX)  Click here for additional data file
Genes (5): CCL2 PECAM1 MMP1 FGFR1 KDR
